Paper: PMC7332298
Source: Rummagene, which extracts columns of genes from supplementary tables. Genes are given as human symbols even where the study used another organism, and not in the table's order.

Column: elife-57591-supp1.docx-1-Human_Target
Caption: with Roti-GelStain (Carl Roth) after agarose gel electrophoresis. For primer sequences, please refer to **Supplementary file 1**  List of primers
Genes (7): GAPDH, RPL13A, IL6, PUF60, CXCL2, CCL5, IL18
